Source: Rummagene, which extracts columns of genes from supplementary tables. Genes are given as human symbols even where the study used another organism, and not in the table's order.

Genes (271): ABTB2, ABTB3, AHI1, ANAPC13, ARK2C, ASB14, ASB3, ASB4, ASB6, ASB7, ASB9, ATG10, ATG3, ATG7, BACH1, BARD1, BIRC6, BRWD3, BTBD19, BTBD2, BTBD8, BUB3, CBX4, CDC20, CFAP57, CHD3, CHD4, COPA, COPB2, COPS6, CORO1B, CORO7, CPNE1, CSTF1, CUL1, CUL2, CUL4A, DCAF8, DCUN1D5, DDB2, DENND3, DMXL1, DNAAF10, DPF2, DTX1, EED, ELOB, ELOC, EML3, EML4, EML5, FAM53C, FBXL8, FBXO32, FBXW10, FBXW10B, GEMIN5, GNB1, GNB2, GNB3, GNB4, GNB5, GTF3C1, HECTD2, HECTD3, HECW1, HECW2, HERC1, HERC2, HERC6, ING1, ING5, IRF2BP1, ITCH, KATNB1, KBTBD4, KBTBD6, KBTBD7, KCTD17, KCTD21, KCTD3, KCTD5, KCTD6, KCTD9, KLHL10, KLHL11, KLHL17, KLHL2, KLHL22, KLHL26, KLHL35, KLHL5, KLHL7, LLGL2, MDM2, MED16, MED8, MIOS, MLST8, MPND, NAE1, NEDD1, NEDD4, NEDD4L, NEURL3, NOL10, NUP37, NUP43, NUP62, NWD1, OTUD5, PAAF1, PAM, PELI2, PELI3, PHF1, PHF14, PHRF1, PIAS3, PLRG1, PPIL2, PPP2R2A, PPP2R2B, PPP2R2C, PWP1, RAB40A, RAE1, RCBTB2, RMND5A, RNF111, RNF121, RNF122, RNF125, RNF126, RNF130, RNF145, RNF146, RNF166, RNF168, RNF170, RNF180, RNF182, RNF185, RNF187, RNF208, RNF212, RNF215, RNF24, RNF25, RNF26, RNF34, RNF38, RNF39, RNF43, SAE1, SART1, SCAF11, SEC31A, SENP1, SETMAR, SIAH2, SKIC8, SMU1, SMURF1, SMURF2, SOCS4, SOCS6, SPOP, SPOPL, SRM, SSR3, STRN, TAF3, THOC3, TLE1, TLE2, TLE6, TMEM129, TRIM39, TRIM62, TRIM65, TRIM66, TSG101, UBA1, UBA2, UBA3, UBA5, UBA6, UBA7, UBE2A, UBE2C, UBE2D1, UBE2D2, UBE2D3, UBE2E2, UBE2E3, UBE2G1, UBE2G2, UBE2H, UBE2I, UBE2J1, UBE2J2, UBE2Q2, UBE2T, UBE2W, UBE2Z, UBE3B, UBR1, UCHL1, UCHL3, UFC1, UFSP1, USP1, USP25, USP3, USP30, USP31, USP32, USP40, USP42, USP43, USP45, USP46, USP47, USP49, USP51, UTP15, UTP4, VHL, VPS41, WDFY2, WDR1, WDR11, WDR12, WDR13, WDR17, WDR18, WDR20, WDR25, WDR27, WDR3, WDR31, WDR36, WDR4, WDR44, WDR53, WDR54, WDR55, WDR5B, WDR6, WDR70, WDR72, WDR76, WDR81, WDR86, WDR90, WSB2, WWP1, WWP2, ZBTB11, ZBTB22, ZBTB3, ZBTB34, ZBTB35, ZBTB37, ZBTB38, ZBTB42, ZBTB44, ZBTB9, ZNF230, ZNF474
Column: CTM2-12-e1103-s007.xlsx-Sheet1-LOG2_fold_change_of_ubiquitin_genes_between_SARS-CoV-2_and_control_group_at_different_time_of_infection
Caption: Supporting Information  Click here for additional data file

Genes (20): ABTB2, ATG10, ATG7, BTBD19, COPS6, CUL2, FBXO32, KATNB1, KLHL34, NUP62, RCBTB2, RNF175, SCAF11, TRIM15, UBE2U, USP17L4, USP51, WDR17, WDR72, ZBTB35
Column: CTM2-12-e1103-s006.xlsx-Sheet1-Unnamed_1
Caption: Supporting Information  Click here for additional data file

Genes (19): AHI1, ATG3, BTBD2, CUL4A, FBXW10, KBTBD13, KLHL35, MPND, NAE1, NWD1, REN, RNF180, SEC31A, TRIM39, UBE2W, USP17L5, WDR18, WDR76, ZNF230
Column: CTM2-12-e1103-s006.xlsx-Sheet1-Unnamed_2
Caption: Supporting Information  Click here for additional data file

Genes (19): ANAPC13, BIRC6, BTBD8, DCAF8, GEMIN5, KBTBD4, KLHL5, OTUD5, PAAF1, RMND5A, RNF182, SAE1, SETMAR, TRIM40, UBE2Z, USP17L7, WDR20, WDR81, ZNF474
Column: CTM2-12-e1103-s006.xlsx-Sheet1-Unnamed_3
Caption: Supporting Information  Click here for additional data file

Genes (18): BUB3, DCUN1D5, GNB1, KBTBD6, KLHL6, ODAD2, PAM, RNF111, RNF185, SENP1, SIAH2, TRIM43, TSG101, UBA1, UFC1, USP17L8, WDR25, WDR86
Column: CTM2-12-e1103-s006.xlsx-Sheet1-Unnamed_4
Caption: Supporting Information  Click here for additional data file

Genes (17): ASB11, C17orf78, DDB2, GNB2, KBTBD7, KLHL7, PELI2, RNF121, RNF186, SMU1, TRIM58, UBA2, UBE2A, UCHL1, USP25, WDR27, WDR87
Column: CTM2-12-e1103-s006.xlsx-Sheet1-Unnamed_5
Caption: Supporting Information  Click here for additional data file

Genes (17): ASB12, CBX4, DENND3, GNB3, KCTD17, LLGL2, PELI3, RNF122, RNF187, SMURF1, TRIM62, UBA3, UBE2C, UCHL3, USP26, WDR3, WDR90
Column: CTM2-12-e1103-s006.xlsx-Sheet1-Unnamed_6
Caption: Supporting Information  Click here for additional data file

Genes (17): ASB14, CCIN, DMXL1, DNAAF10, GNB4, KCTD21, LOC102724159, PHF1, RNF125, RNF208, SMURF2, TRIM65, UBA5, UBE2D1, UFSP1, USP29, WDR31
Column: CTM2-12-e1103-s006.xlsx-Sheet1-Unnamed_7
Caption: Supporting Information  Click here for additional data file

Genes (17): ASB15, CDC20, DNAI1, GNB5, KCTD3, MDM2, PHF14, RNF126, RNF212, SOCS4, TRIM66, UBA6, UBE2D2, USP1, USP3, WDR36, WSB2
Column: CTM2-12-e1103-s006.xlsx-Sheet1-Unnamed_8
Caption: Supporting Information  Click here for additional data file

Genes (17): ASB2, DNAI2, FBXW10B, GTF3C1, KCTD5, MED16, PHRF1, RNF128, RNF215, SOCS6, UBA7, UBE2D3, UBE3B, USP17L10, USP30, WDR38, WWP1
Column: CTM2-12-e1103-s006.xlsx-Sheet1-Unnamed_9
Caption: Supporting Information  Click here for additional data file

Genes (16): ASB3, CFAP251, DPF2, HECTD2, KCTD6, MED8, PIAS3, RNF130, RNF222, SPOP, UBE2E2, UBR1, USP17L11, USP31, WDR4, WWP2
Column: CTM2-12-e1103-s006.xlsx-Sheet1-Unnamed_10
Caption: Supporting Information  Click here for additional data file

Genes (16): ASB4, CFAP57, DTX1, HECTD3, KCTD9, MIOS, PLRG1, RNF133, RNF225, SPOPL, UBE2E3, USP17L12, USP32, UTP15, WDR44, ZBTB11
Column: CTM2-12-e1103-s006.xlsx-Sheet1-Unnamed_11
Caption: Supporting Information  Click here for additional data file

Genes (16): ASB6, CHD3, EED, HECW1, KLHL10, MLST8, PPIL2, RNF145, RNF24, SRM, UBE2G1, USP17L13, USP40, UTP4, WDR49, ZBTB22
Column: CTM2-12-e1103-s006.xlsx-Sheet1-Unnamed_12
Caption: Supporting Information  Click here for additional data file

Genes (16): ASB7, CHD4, EFCAB8, HECW2, KLHL11, MPP7, PPP2R2A, RNF146, RNF25, SSR3, UBE2G2, USP17L15, USP42, VHL, WDR53, ZBTB3
Column: CTM2-12-e1103-s006.xlsx-Sheet1-Unnamed_13
Caption: Supporting Information  Click here for additional data file

Genes (16): ASB9, COPA, ELOB, HERC1, KLHL17, NEDD1, PPP2R2B, RNF148, RNF26, STRN, UBE2H, USP17L17, USP43, VPS41, WDR54, ZBTB34
Column: CTM2-12-e1103-s006.xlsx-Sheet1-Unnamed_14
Caption: Supporting Information  Click here for additional data file

Genes (16): BACH1, COPB2, ELOC, HERC2, KLHL2, NEDD4, PPP2R2C, RNF151, RNF34, TAF3, UBE2I, USP17L18, USP44, WDFY2, WDR55, ZBTB37
Column: CTM2-12-e1103-s006.xlsx-Sheet1-Unnamed_15
Caption: Supporting Information  Click here for additional data file

Genes (16): BACH2, CORO1B, EML3, HERC6, KLHL22, NEDD4L, PRKN, RNF152, RNF38, THOC3, UBE2J1, USP17L19, USP45, WDFY4, WDR5B, ZBTB38
Column: CTM2-12-e1103-s006.xlsx-Sheet1-Unnamed_16
Caption: Supporting Information  Click here for additional data file

Genes (16): ARK2C, BARD1, CORO7, EML4, ING1, KLHL23, NEURL3, PWP1, RNF39, TLE1, UBE2J2, USP17L20, USP46, WDR1, WDR6, ZBTB42
Column: CTM2-12-e1103-s006.xlsx-Sheet1-Unnamed_17
Caption: Supporting Information  Click here for additional data file

Genes (16): BRWD3, CPNE1, EML5, ING5, KLHL26, NOL10, RAB40A, RNF166, RNF43, SKIC8, TLE2, UBE2NL, USP17L21, USP47, WDR11, ZBTB44
Column: CTM2-12-e1103-s006.xlsx-Sheet1-Unnamed_18
Caption: Supporting Information  Click here for additional data file

Genes (16): ABTB3, CSTF1, FAM53C, IRF2BP1, KLHL30, NUP37, RAE1, RNF168, SAG, TLE6, UBE2Q2, USP17L22, USP49, WDR12, WDR64, ZBTB8B
Column: CTM2-12-e1103-s006.xlsx-Sheet1-Unnamed_19
Caption: Supporting Information  Click here for additional data file

Genes (16): BTBD18, CUL1, FBXL8, ITCH, KLHL33, NUP43, RBP2, RNF170, SART1, TMEM129, UBE2T, USP17L25, USP50, WDR13, WDR70, ZBTB9
Column: CTM2-12-e1103-s006.xlsx-Sheet1-Unnamed_20
Caption: Supporting Information  Click here for additional data file

Genes (335): ABTB2, ABTB3, AHI1, ANAPC13, ARK2C, ASB11, ASB12, ASB14, ASB15, ASB2, ASB3, ASB4, ASB6, ASB7, ASB9, ATG10, ATG3, ATG7, BACH1, BACH2, BARD1, BIRC6, BRWD3, BTBD18, BTBD19, BTBD2, BTBD8, BUB3, C17orf78, CBX4, CCIN, CDC20, CFAP57, CHD3, CHD4, COPA, COPB2, COPS6, CORO1B, CORO7, CPNE1, CSTF1, CUL1, CUL2, CUL4A, DCAF8, DCUN1D5, DDB2, DENND3, DMXL1, DNAAF10, DNAI1, DNAI2, DPF2, DTX1, EED, EFCAB8, ELOB, ELOC, EML3, EML4, EML5, FAM53C, FBXL8, FBXO32, FBXW10, FBXW10B, GEMIN5, GNB1, GNB2, GNB3, GNB4, GNB5, GTF3C1, HECTD2, HECTD3, HECW1, HECW2, HERC1, HERC2, HERC6, ING1, ING5, IRF2BP1, ITCH, KATNB1, KBTBD13, KBTBD4, KBTBD6, KBTBD7, KCTD17, KCTD21, KCTD3, KCTD5, KCTD6, KCTD9, KLHL10, KLHL11, KLHL17, KLHL2, KLHL22, KLHL23, KLHL26, KLHL30, KLHL33, KLHL34, KLHL35, KLHL5, KLHL6, KLHL7, LLGL2, MDM2, MED16, MED8, MIOS, MLST8, MPND, MPP7, NAE1, NEDD1, NEDD4, NEDD4L, NEURL3, NOL10, NUP37, NUP43, NUP62, NWD1, ODAD2, OTUD5, PAAF1, PAM, PELI2, PELI3, PHF1, PHF14, PHRF1, PIAS3, PLRG1, PPIL2, PPP2R2A, PPP2R2B, PPP2R2C, PRKN, PWP1, RAB40A, RAE1, RBP2, RCBTB2, REN, RMND5A, RNF111, RNF121, RNF122, RNF125, RNF126, RNF128, RNF130, RNF133, RNF145, RNF146, RNF148, RNF151, RNF152, RNF166, RNF168, RNF170, RNF175, RNF180, RNF182, RNF185, RNF186, RNF187, RNF208, RNF212, RNF215, RNF222, RNF225, RNF24, RNF25, RNF26, RNF34, RNF38, RNF39, RNF43, SAE1, SAG, SART1, SCAF11, SEC31A, SENP1, SETMAR, SIAH2, SKIC8, SMU1, SMURF1, SMURF2, SOCS4, SOCS6, SPOP, SPOPL, SRM, SSR3, STRN, TAF3, THOC3, TLE1, TLE2, TLE6, TMEM129, TRIM15, TRIM39, TRIM40, TRIM43, TRIM58, TRIM62, TRIM65, TRIM66, TSG101, UBA1, UBA2, UBA3, UBA5, UBA6, UBA7, UBE2A, UBE2C, UBE2D1, UBE2D2, UBE2D3, UBE2E2, UBE2E3, UBE2G1, UBE2G2, UBE2H, UBE2I, UBE2J1, UBE2J2, UBE2NL, UBE2Q2, UBE2T, UBE2U, UBE2W, UBE2Z, UBE3B, UBR1, UCHL1, UCHL3, UFC1, UFSP1, USP1, USP17L10, USP17L11, USP17L12, USP17L13, USP17L15, USP17L17, USP17L18, USP17L19, USP17L20, USP17L21, USP17L22, USP17L25, USP17L4, USP17L5, USP17L7, USP17L8, USP25, USP26, USP29, USP3, USP30, USP31, USP32, USP40, USP42, USP43, USP44, USP45, USP46, USP47, USP49, USP50, USP51, UTP15, UTP4, VHL, VPS41, WDFY2, WDFY4, WDR1, WDR11, WDR12, WDR13, WDR17, WDR18, WDR20, WDR25, WDR27, WDR3, WDR31, WDR36, WDR38, WDR4, WDR44, WDR49, WDR53, WDR54, WDR55, WDR5B, WDR6, WDR64, WDR70, WDR72, WDR76, WDR81, WDR86, WDR87, WDR90, WSB2, WWP1, WWP2, ZBTB11, ZBTB22, ZBTB3, ZBTB34, ZBTB35, ZBTB37, ZBTB38, ZBTB42, ZBTB44, ZBTB8B, ZBTB9, ZNF230, ZNF474
Column: CTM2-12-e1103-s001.xlsx-Sheet2-Expression_of_ubiquitin-related_genes_in_different_time_periods_of_COVID-19_infection_and_mock_group
Caption: Supporting Information  Click here for additional data file

Paper: PMC9708907
